Paper: PMC8292148
Source: Rummagene, which extracts columns of genes from supplementary tables. Genes are given as human symbols even where the study used another organism, and not in the table's order.

Column: 41397_2020_195_MOESM5_ESM.xlsx-Tabelle1-Biomarker_2
Caption: the PGx-relevant sentences of the same chemical substances (indicated by the ATC code level **1**)  Supplementary Table 1
Genes (9): CYP2C9, CYP2D6, CYP3A4, CYP3A5, G6PD, SLCO1B1, TPMT, TYMS, UGT1A1

Column: 41397_2020_195_MOESM5_ESM.xlsx-Tabelle1-Biomarker_1
Caption: the PGx-relevant sentences of the same chemical substances (indicated by the ATC code level **1**)  Supplementary Table 1
Genes (17): ABCG2, BCHE, CYP1A2, CYP2B6, CYP2C19, CYP2C9, CYP2D6, CYP3A4, CYP3A5, DPYD, G6PD, IFNL3, NAT2, NUDT15, SLCO1B1, TPMT, UGT1A1
